Paper: PMC9773189
Source: Rummagene, which extracts columns of genes from supplementary tables. Genes are given as human symbols even where the study used another organism, and not in the table's order.

Column: Table_1.docx-0-No
Caption: 2022. The background information (including gender and breed) of the cats is listed in **Supplementary Table S1**  Click here for additional data file
Genes (20): POLR3E, C12orf57, TBL1XR1, POLR3G, C2, CKLF, C3, SUPT20H, C9, POLR3H, C7, C6, BBS9, C4A, POLR3F, NUCLEOLIN, CD82, MIEN1, PLAC8, C5
